Paper: PMC7212893 (part 2 of 2)
Source: Rummagene, which extracts columns of genes from supplementary tables. Genes are given as human symbols even where the study used another organism, and not in the table's order.

Column: vdaa039_suppl_supplementary_tables.xlsx-Supplemental_Table_7-Supplemental_Table_7_mRNA-protein_correlation
Caption: Unnormalized peptide level data for the discovery and multisample datasets are included as **Supplementary Tables S1 and S2**  Click here for additional data file
Genes (2350): FKBP2 PRKACA CD163 NRCAM CALD1 MSN SH3BGRL2 NUDC GSDME UAP1L1 AP2A2 CLU CAPZA1 TMEM205 HNRNPR PYGB MRPS27 HMOX2 PGM3 IMMT ATP5PB NCDN TUBB4A GNB4 ARMC10 NDRG2 DNM3 SEPTIN10 PDK3 NME2 GHDC S100A6 SIRPB1 HMGB2 CHCHD3 QDPR MDH2 NT5C SCCPDH GIMAP1 NTMT1 PITPNA IDH3A LUC7L3 DYNC1LI2 PPP2CB GLG1 EIF2S3 ALDOC PSMD12 C9 GAA SIRPA F2 PPP1CA GABARAPL2 DNAJC5 EHD4 SLC44A1 ATP2A2 RDH11 FKBP3 RPL18 SAP18 GRWD1 OXSR1 PIP4K2B SORT1 COTL1 DDX6 GLOD4 APOC3 NARS1 G6PD ANXA11 COPS5 HBG1 EIF3I TARDBP COPA PRKDC SEPTIN8 PTRH2 CCT2 GPHRA MAOA SLC39A14 MMUT PDE12 EIF5A CD38 RAB8A RCC2 ARL3 TMLHE NDUFA6 PSMA7 EIF4B SFXN1 HNRNPLL RP2 VPS33A GGA1 EIF4G2 C1QBP PPM1G SERPINB9 KCTD12 ATP2B2 NRAS ANXA1 HMGB1 IGFBP7 C4A MPST PSAP CPE SEC13 DBN1 TIGAR MAPK1 CNBP TUBGCP2 RPN1 TRIM9 NDUFB8 MECP2 BCAT1 NPM1 SPARCL1 CYC1 ARHGEF7 NDRG3 PEBP1 GDI2 GNG2 HNRNPAB LYPLAL1 CSTA LMAN2 EIF4E H2AC1 TMED2 FAF2 PDCD6IP CCT4 CAMLG CAP2 LDHA ATAD3B GAK RAB5C S100A1 LDAH H1-10 EIF3L MPP1 SRC PALLD CEP170 KBTBD11 PRKAR2A CD99L2 PARP1 EIF3J EPB41L1 CP IDH3B SF3A2 NPTN GTF2I DDOST KIF5B NDUFA10 NUP35 EEA1 NLN TOMM22 FLII ATAT1 COLGALT1 TUBA1A GNAO1 DSTN FN3K ATXN10 MXRA7 SAE1 ADSL GLUD1 THOC2 SELENOI PRXL2A MAP7D1 PRAF2 TIPRL UFL1 MYO1C HSD17B10 CAMK2B NDUFV1 ITGA6 CCT3 PPP1CC ETFA USP24 LAMP2 STT3A CTNNA2 SOD1 SNX4 CTSC CPT1A AIDA UBAP2L C1QB GET3 HEATR5A SCAF4 SLC12A2 GNG10 RAP2B TPM1 ACLY FIS1 DCLK1 ATP6V1F MAP1S ERC1 RAB5B YWHAE PFKL BROX RSL1D1 JAM2 CRAT ATP5PD ATP5F1A SLC25A13 GNA11 CCDC90B SPATS2L EIF4A3 CTSD GPD1 AP1M1 PRRC1 SH3GLB1 ECPAS H3C15 ADAR MARK2 NUCLEOLIN CLCC1 SUGT1 HEBP1 PSMA2 SEC11C DRG2 PSMB7 SARS2 HSP90AA1 RRM2B PTGR1 PRNP UBE2O NDUFS2 S100A13 TWF1 NCAM1 PTN ALAD SDSL PGRMC1 ARL8B UBA1 DCLK2 SCIN RAB7A RPS6 HPCA NUDT2 KPNA3 NUDT3 BCKDHB UBE2I SORD ITIH4 CLINT1 GNAS CPNE1 SF3B2 RAB6A CD63 ATP6V0D1 FKBP8 FKBP15 SOD2 VPS29 PRKAG1 CPVL RPA2 TMEM120A GPM6B HSPH1 EIF2B4 PKN1 WDR1 ERBIN COX7A2 ATP6V1H CCDC22 DMD RPS28 TJP2 LGALS3 LEPROTL1 EEFSEC TBC1D10B KNG1 FLNB CEP192 CSK CHTOP H1-5 STMN1 HSPG2 ABCF1 SLC16A1 CLN8 ACAA2 HSPB1 UBR4 PPCS MAP1A FNTA BAG6 GCLM NDRG1 NAE1 NMT1 HSPA4L IFI16 FH KIDINS220 HSPA2 PIGS NDUFA5 BAX SCARB2 HARS1 SHTN1 NDUFA11 TMEM14C EIF4A1 ARPC5 PLG HEXB UQCRH MPP2 MTHFD1 PGAM1 PSMB3 LAMC1 PHKA1 HEPACAM SRSF11 ERP29 PHGDH BLVRB POLR2C ENO2 UBE2D2 CAB39 DEGS1 MRPL38 HINT2 DENR CTNND1 COPB1 UBE2M YKT6 FAF1 CCAR2 SNTA1 HNRNPF SRM NFASC ABCE1 PDAP1 ATP6V1E1 SEPTIN11 DCAKD F13A1 HDGFL3 SRR CSTF2 NPLOC4 EPHX1 ALCAM BCKDHA MPV17 NAXD PICALM TBCA AP3B1 GPX1 CPNE3 TTYH3 SRP72 NIPSNAP2 RPA1 MAP2K2 ARF5 AP3M2 ESYT2 SERPINH1 PSMB6 SBDS STAT1 CD82 CUL5 UBAC1 CCT8 CAP1 CAST FARP1 CPNE6 CPNE2 RAB22A HBB RPS24 CTNNB1 CANX OXCT1 DNM1 GRHPR RPS18 TFRC TXNDC5 WDR44 FTL CS POFUT1 NUCB2 AMPD2 PI4KA VAPA CHMP4A VPS35 TBC1D15 AMBP LRRC47 SLC25A1 CKAP4 PTGES3 TPM4 RPS7 PDGFRB TMOD1 PEPD NEXN ITGAM OGFRL1 RPL23 GNA13 RPS23 NDUFAB1 GNL1 CA1 RPL4 GBE1 PAFAH1B1 CRYL1 SNX8 RAB31 PRUNE2 DR1 EHD1 SNCA GPD1L GGT5 CPSF2 ALYREF FHL1 POR MAPT GFAP MPC1 NBAS MGST1 CADM4 TOMM70 GDPD1 CSRP1 VTN NIBAN2 SEPTIN9 P4HB VWF RUFY3 ENDOD1 MDH1 UNC93B1 MAP2K1 ACADM ALDH4A1 HYI NASP SAR1A DBNL PELP1 SRSF2 ARPC5L DDAH2 ACTR3 PGM2 TUBAL3 CSNK2A2 SLC4A4 SH3BGRL SRP14 IFIT1 GMPPB NAP1L1 PSMB5 FLOT2 PTPN9 EIF3D APP IGSF8 ME3 PPM1B KTN1 PSMC4 RARS1 CAMK2G ATP2B1 DNAAF5 SEC23A PLEC ABHD14B GNB1 U2SURP MAP2K4 TJP1 LSM7 DYNC1I2 ACOT7 PREP MTCH2 ACSS1 GSK3B HPRT1 FEN1 HADH CALR ACTR2 EHD2 DYNC1LI1 PSME2 NOP58 TIMM9 SDCBP DDX3X EDC4 CSE1L GXYLT1 MYOF HSBP1 CHID1 RRAS PSMC2 PLD3 ARPC4 LMNB1 NUCKS1 LGALS9 LAMP1 RPRD1B GCLC SYNCRIP LMAN1 ANP32B TXNDC17 GATD1 CORO1A SH3GLB2 PTGFRN ACAD9 IDH3G PRPSAP1 DPP7 ATP6V1G1 CDK18 PLCG1 PFDN2 TMED4 MGST3 RILPL1 GMPPA SFPQ ATP5F1D AP2M1 LYPLA1 ACAT1 DYNC1H1 APOE NDUFB4 ATP5PO NID1 PKM ATP6V0A1 CD68 COPE LCP1 ATIC CD59 GALK1 DHX29 RPL6 GPD2 RSU1 HCFC1 KIF21A PDCD5 CMPK1 ABCF3 DHX30 DARS1 DYNLT1 LPCAT1 CYBB ATP1B2 FAH ITGB1 DNAJB6 EFTUD2 PPP1CB SEC61A1 NHERF1 S100B DPYSL4 LRP1 SNTB1 GC RAB14 ATP6V1B2 RPL7 ALDH1B1 IVD CAPG CRMP1 TRNT1 VCL EEF1D ADAM10 HPX ACO2 ACTN4 AP1G1 PLCB1 GNB2 FUS SERPINA7 EMD LSS HBD CORO2B ECM1 GFM1 LPP WASHC5 H2BC12 OGDH MYH10 PABPC4 IMPA1 CBR3 PODXL GLTP NUBP2 PURB BASP1 PREB HNRNPM CNP CPSF7 PTGES2 RDX ITGB4 TCEA1 HAUS8 NANS EEF1B2 PDS5B U2AF2 WDR13 PPP6C GSN GLO1 CLASP2 PFKM SH3GL1 TPP1 CSTB TMPO PABPC1 GCSH AKR1C2 GSPT1 APMAP TPP2 APOO VPS35L NDUFS5 CD34 HNRNPU EWSR1 ANXA4 MAP2 RNF170 CHD4 SEC11A RAB1A DTX3L DHX9 DDX23 PSMD14 CTNND2 CCS ADAM9 PIN1 ASAH1 GSTP1 PLLP ATL3 ETFB PRPF19 PSMA1 SURF4 ABI1 UBA3 CFL2 FCHO2 SCAMP3 ARHGEF4 OSBPL9 NT5C2 PCBP1 DNAJB4 PTDSS1 IPO7 DHRS7 UQCRC2 PPT1 CASK DECR1 YWHAG VDAC3 ABHD10 WDFY1 FAM3C ATP5F1C SMARCC2 MFN2 HSPA13 NSFL1C RNPEP CSRP2 EEF1G PDIA4 HAGH DNPH1 KIF2A COMT LIMA1 TPRKB FN1 CLTA SCAMP4 ANK2 DEK TSLIG3B HP GNPDA1 SND1 LYN WASL EIF3A PTBP1 BCL2L13 NDUFB9 PRPS1 GPI APOA1 DPM1 IDH1 SPTBN1 SDHD SMIM11 SNRPD1 MPO MYEF2 RBM4 INPP1 MAOB PBDC1 PSMB2 ACOT1 SAR1B RAD23B AARS1 VPS13C COX7A2L ACTN1 NUP160 TXN PNPO SLC1A3 TRAP1 LAMA5 PPA1 ARHGEF2 APEH CAPN1 KPNB1 ARF4 CYCS RAB18 SACM1L PITPNB C1QC ITIH2 TMEM87A MICOS13 MYBBP1A ITGA2 TBK1 KARS1 ISOC1 COX4I1 PHKB SEC16A HK1 EXOC2 SLC12A9 ACO1 LIMS1 ACTR10 LSAMP THY1 DNAJC3 TRAPPC3 PRPF8 DLAT HSD17B11 ACSL1 CAMK2D PACSIN2 TPM3 PSMB8 HNRNPL PRKRA ARHGDIA REPS1 AP2S1 APCS ACTR1A LARP1 TMX1 SSRP1 VPS25 CLTB SNRNP70 ALDH7A1 UBB ZYX DPYSL5 HDHD2 MLEC HDLBP NUP93 IST1 BCAM FASN MOSPD2 ATP5MG TSLIG3A HNRNPA2B1 PLXNB1 ITPA BCL2L1 XPNPEP1 PCMT1 RPL5 SF3A3 CKAP5 DPY30 SMC3 RPL9 TMT1A ALDH6A1 CRKL NIT1 HNRNPUL1 MTDH GAP43 BLMH LDHB GNG5 CAPNS1 TRIM28 BAG5 CLASP1 THOP1 RPLP1 CMBL COPS2 HUWE1 ERP44 GLUL RAD23A GNAI3 ATP6V1D PPM1F SNX5 ATP6V1A CD47 RAB21 YJEFN3 ALDH9A1 ANXA2 SLC1A4 SEPTIN6 RALB RECQL DDT DMTN SRRT LPCAT2 HSPA12A CD9 UBE2L3 DNAJB1 PCYT2 UBE2K FMNL2 MVP DLST CPT2 PSMB9 PC PMP2 APPL2 CDC37 BUB3 ARHGEF6 EPB41L3 ACTR1B COPS3 CBR1 GLIPR2 EMC2 CALU GAPDH CARHSP1 TMEM109 SYNJ1 RBMX VWA5A CHMP6 SNRPC HNRNPA1 DNAJA2 RFTN1 APOL2 CAT DDX46 TOMM20 GLRX3 HRG SPTB STAT3 TSN GCDH PYCARD CRYAB LSM2 NUCB1 SSR1 PCYOX1 CCT5 CFL1 BAG3 GNAQ LGALS1 PPP2R5D SKP1 SSBP1 TF RPL38 TECR ARHGEF1 FAM162A SLC25A22 VKORC1L1 LPCAT3 DBI XRCC5 MAVS AIMP1 MCAM ASNS ECI2 SF3B3 NCKAP1 CAND1 RASA1 SAFB2 VCAN CTTN TWF2 HNRNPA3 SNAP23 RPL13 PSMD2 SNX2 RBM3 DYNLT3 SPP1 PAFAH1B3 MTX2 SUMF2 PLCD1 STAT5B FKBP10 MRAS PHB1 PAIP1 CBX3 SF3B4 CBX1 NAP1L4 TNPO2 KHSRP CNDP2 ACP1 API5 ATP1A2 CELF2 PREX1 KLC1 MICOS10 TRIM2 UGP2 ELOB ANXA7 AP1B1 PMVK ATP5MF SLC4A1 CUTA DTYMK VSNL1 ACOX1 ACOT9 PDIA6 ERAP1 WDR48 ALDOA MSI2 GLMN RFT1 SAMHD1 BRK1 SRSF4 LIN7C KRT1 SNX3 SF3B1 DDAH1 APRT ITGAV WDR37 MYO9B RPS20 SRP54 ATP1A1 CSNK2B HIBCH CFI RPS19 SERBP1 RPS5 COMMD4 PPIB ALB ALDH16A1 PSME3 GSTM2 TNS1 SGTA USO1 FUBP1 HIKESHI COPZ1 SHMT2 ITM2B GAR1 UQCRFS1 TUBB3 GSTM4 PTPMT1 PYGL HADHA TNPO1 G3BP1 ANO10 ARCN1 HSPA8 CHORDC1 FAM120A BPGM SERPINA1 CYRIB MRI1 RABGAP1 SRSF3 A1BG HECTD3 CAPZA2 NUDT12 IARS1 RUVBL1 PAFAH1B2 SART3 RPLP0 PPP2R2A STK4 TKT MSR1 MAP1LC3B RPS14 CSDE1 KIF5C INPPL1 GOLT1B MYL12B WFS1 HLA-DRA C3 SRI STX7 ASPH ASMTL PIGU LGALS3BP PEF1 ESD TUBB2B SERPIND1 SLC75A1 RPS15A EXOC1 PFKP RALY MTX1 PRCP ABHD16A RRAS2 FTO HNRNPH1 PPIA CYB5R1 ATP13A1 RAB2A GMPS GCA AZGP1 FARSA SLC2A5 EPB42 SCFD1 ITPR2 TMEM33 OXR1 RNH1 NDUFB11 TINAGL1 PFDN5 TXNRD1 GYS1 CLPTM1 RPL28 RPL12 PGM2L1 BRI3BP VDAC1 PSMD3 SEC23B OGT PRDX2 UNC45A ETF1 RAB1B ABI2 RPL15 SLK PPP1R7 USP14 PPP2CA HSPA1B PFN1 SPTAN1 NDUFA9 TTR MOGS MTCH1 RBP1 GM2A DOCK4 PSMC1 LRRC59 CYP20A1 SLC25A11 RPS10 PLCD3 RPS27 PSMC5 PRMT5 ATL1 GATM STRAP CAPRIN1 ATP6AP1 SNRPD2 PSMD7 TAGLN3 ADH5 FGF1 NUDT5 GLYR1 UQCR10 RHOG DYNLRB1 RPL24 NOP56 PTPN11 ADD3 HACL2 CST3 PDCD6 PECAM1 SEPTIN4 ABR NRBP1 MACROH2A1 NEFH PLS3 GNPDA2 SEH1L CKB ARF6 SORBS1 ENSA ACAA1 TFCP2 PARK7 CDIPT SLC25A5 U2AF1 PSMD6 MAT2A PSMD11 NAPA ECHS1 STAM2 PRMT1 NT5DC3 PSMA4 TRA2B CCDC47 VPS4A ATAD1 AIP MYDGF LSM4 GDAP1 CBS GBA1 RAB23 TOMM40 PLXNB2 RPS6KA1 RTN1 PALS1 ACTA1 TBL2 GSK3A GMFB CCT6A OGA FGA CD14 NPEPPS RPL19 HEXA TSG101 NOL3 CAMK1 FERMT2 EIF5 COPG2 PPM1A ATG7 COL4A2 GGH PRKCA PARS2 LRRFIP1 COQ9 SPTA1 EEF1A1 SRSF7 F3 NUP155 ME2 SCRN1 SPARC NAXE DDX19B PLSCR4 DPP6 DST SLC3A2 RTN3 PADI2 LAMTOR2 PHYHIPL PRKAA1 SV2A WNK1 ENO1 TBXAS1 QKI RALA TSC22D4 AK2 SLC2A3 IDH2 OTUB1 GMPR TUBB PPIL1 SUB1 HNRNPA0 GUSB UBL3 SEC14L2 COPS4 REXO2 RPS9 PTPA CALM1 EPB41 SNRPG NT5E SLC2A13 PBXIP1 KPNA1 RPL22 TCP1 PSPC1 COX6B1 DNAJC13 RAC1 ALDH5A1 TNR PTGDS FKBP1A TTC38 WASF2 VPS26B EPB41L2 COQ6 TARS1 FMO5 RER1 PCBP2 CRTAC1 GNAI2 ARL6IP5 MAP1B DMAC2L UPF1 DIAPH1 RAP2A COASY ISOC2 UAP1 KRT14 EHD3 LIMCH1 GORASP2 EIF3K RPL26L1 ALDH1L1 ESYT1 TIMM44 ARPC2 SDHA YARS1 LSM3 ETFDH AKR1B1 VBP1 PAICS VAMP5 NUDT16L1 STAT2 XPO5 GSTZ1 FUBP3 SEC22B ACSBG1 DDX39B CDV3 SLC4A7 PFN2 HINT1 CTSB KRTCAP2 RPL27A MCU SNAP25 DPYSL2 NCALD BSG PRKAR1A KRT9 STIM1 DERA GANAB CSNK2A1 KRT2 TPR RPS15 UQCRC1 PPA2 RBBP4 PFAS SCRIB BDH2 GBP2 RAB9A B3GLCT TNPO3 RPL8 PDLIM7 ALDH1A1 ZNF207 WDR82 TLN1 GDI1 TNRC6C TAGLN2 YWHAH CFB EIF4G1 VAMP3 KHDRBS1 STXBP3 SCP2 AGL VPS26A TSFM TPD52 PPAT EXOC4 H3-3B AAK1 ROCK2 CRIP2 STK39 TOM1L2 SFXN3 DCXR SOAT1 DNPEP SLC27A1 SCAMP1 RCN2 ATP1B3 GPX4 STXBP1 MAP2K3 PDXK TAF15 AK3 TMEM43 DNAJC10 ABLIM1 ALDH2 PRKACB BCS1L GNS SLC2A1 KRT5 DBT CTBP1 BLOC1S2 HSPE1 SNRPF DOLPP1 TPI1 STAG2 AHSA1 APPL1 ADPRS HSP90B1 PALM RBM14 RPL30 VPS52 TOR1AIP2 EIF1 ATP6V1C1 S100A16 SEL1L KCMF1 AKR1A1 KLHL5 PLOD1 PTPRZ1 PFKFB2 SDF4 LYPLA2 ERLIN2 TFG GBP1 ARL1 PSMD5 DNM1L AGPS SNRPA UFM1 TPPP UBE2N OR1M1 TOP2B NSF PPP1R12A SNTB2 HGS PGD TBCD GSTK1 RPS3A FDPS TIMP1 TXNL1 ASCC3 SERPINB1 ZC3HAV1 MIF RAP1GDS1 PSMC3 SPECC1 PCCB GPM6A CDK5RAP3 ANKRD54 AFG3L2 CTPS1 RPN2 KCNAB2 HADHB UBE2V1 COMMD9 STX12 SDR39U1 STAM NINJ1 PUF60 RCC1 PARVG CYRIA USP7 PNPT1 M6PR RUVBL2 PSMA3 JCHAIN ALOX5AP LAMTOR1 COL18A1 NDUFA12 SERPINC1 PRKCSH EIF4H MRE11 LMNA INF2 AQP4 SUCLG2 RANBP2 GMPR2 DRG1 AASS PLEK RPS3 RPL32 PIP4K2A RPS12 VAPB SLC25A12 XPO1 RPL35 PCNA PANK4 FLOT1 STOML2 PSMD1 EMC1 PTGS1 HSPA4 VARS1 COPS6 PSMA6 ENOPH1 HSD17B8 LAMB1 SLC25A6 STT3B RCN1 PHPT1 ATOX1 ADK BLVRA GDA NACA PRDX3 SNX18 CD81 MACF1 TMOD3 MPI SET HNRNPH2 RPS26 GGCT EZR STX6 PGRMC2 CNPY2 CORO1C NCEH1 PNPLA8 EIF3B NDUFB3 AHNAK LARS1 SERPING1 WASF3 AHSG LAMB2 DCTN1 ECHDC1 ENPP7 SNX30 ATP5F1B CHMP4B FLNA ANP32E CNTN1 NDUFB6 RPL36AL ILF2 XPO7 CACYBP MPDU1 HLA-C MAPK3 MATN2 VPS37B UBQLN2 RTN4 PRPSAP2 RO60 VASP NOMO3 H4C5 SRPRB APOD AIF1 FKBP5 NECAP1 NIF3L1 H1-0 CAB39L NDUFS7 C8orf82 NIT2 ARHGEF10L ACYP2 RBM20 VPS39 COPS8 GALE AGK DNAJB2 TMED7 TMEM165 AGPAT1 NCAN ATP6V0C PSMB1 NDUFV2 WDR91 GOT2 MYO5A PCYT1A OSTF1 DCTN3 RPS17 CTSA VAC14 MFF ANKFY1 HNRNPK HSPA9 PLPBP ARMCX3 MYO6 LRBA CASP1 ABHD11 DNAJC11 PTX3 H2AC8 CDC42EP4 TMX3 HDAC1 ITGB8 YWHAB NXF1 BCAN GATD3 EEF2 SRP9 DLD DCTN2 ENAH TKFC LMF2 HP1BP3 SIRT2 TMEM11 SEPTIN7 SH3BGRL3 P4HA1 TAP2 ARL2 LONP1 SNX6 AKAP12 TRIP12 GUK1 RNASET2 ACAT2 YBX1 EIF6 FERMT3 IAH1 CAD HACD3 ANP32A SRP19 MAPRE1 ANXA5 BSCL2 AHCYL2 LZIC PPP2R5C GNG12 RAB5A SPCS3 MRPL12 CCDC6 PPP5C RRAGC CLTC DDX1 DHX15 SNRPA1 RBM8A SPTBN2 EPN1 CD74 EPN2 GART TRIM47 CUL4B RMDN3 ELOC PLIN3 MAT2B DYNLL1 PSAT1 PTGR2 SCPEP1 C4BPA ADD1 GMFG CYB5R3 SUPT16H RPS16 PLPP3 PLEKHO2 ECH1 NDUFA2 ANXA6 UGGT1 PIGK SNRPE ATP1B1 PDHX NCS1 ATG3 NPC2 AGPAT3 MRPS34 GSTM3 PPP1R14B SERPINE2 FABP3 ACSL3 SRP68 LANCL1 CLPP KRT10 AGT CARS1 CA2 CUL2 CNN3 ALDH18A1 PSMD8 PPP1R2 COX20 TMX4 RPL21 GOSR2 SPR ACOT13 DIP2B EIF3C VPS50 C11orf68 PSMF1 WBP2 RHOB ORM1 AIFM1 DNAJC9 LEPROT EIF3F RTCA HSD17B4 HS1BP3 NDUFB10 RPS4X LAP3 HNRNPD COX5B MCCC2 MAPRE2 ADD2 NAGK TMED10 ILF3 XRCC6 S100A11 FCGRT TXN2 ABAT PTPRC KIF1B NONO SEC24A SARM1 PDIA3 PAXX PSMB4 IQGAP2 PPP3R1 MCFD2 UBXN6 YWHAQ AP3D1 SKIC3 MYL6 SLC7A5 ACTB CYFIP1 CLIP2 CDH2 PITRM1 NES S100A8 FDXR F12 BPNT1 IFIT5 ARPC1A COPB2 DDRGK1 G3BP2 XPOT MPC2 PSMD4 GAS7 USP9X MICU1 PLXDC2 RANGAP1 RPL27 MCCC1 TLN2 MAPRE3 GID8 VCP AGRN SAMM50 H1-2 NFIX PGK1 SMS TMOD2 RPL11 RAP1A TRIM25 SLC20A2 MROH1 ARF3 DPYSL3 GLRX GPC1 PSME1 LASP1 UCHL1 AKT1 ADRM1 MARCKS HNMT NHLRC2 SCRN2 GSS EIF3E FGG GIT1 TFAM H3C7 DKK3 CDS2 TOM1 TNC ZFR CLIC4 SEC31A MON2 NDUFS8 DNAJA1 STK24 APOA4 GPRC5B VPS45 INPP4A AIMP2 TUBB2A SERPINA3 AP2A1 SIRT5 TUBA4A BIN1 GNAZ CKMT1B SNRNP200 RAP1B SPCS2 MAGI1 RPLP2 BCAP31 PGP AP2B1 WASHC4 PTPRA PSMD13 TRIO ILK NIPSNAP3A PTPN6 TBCB SYPL1 DCTN5 ARL8A PDXP RACK1 ACTL6A FECH LETM1 MNDA TPT1 PNP CETN2 MRPL44 STIP1 FCGBP SKIC8 SH3PXD2B AFM MAPK14 MAP4 LLGL1 TPD52L2 HSP90AB1 SPCS1 MTSS2 TRIM3 SDHB DNAJA3 TPPP3 PI4K2A CISD1 SLC25A3 HNRNPDL UCHL3 LAMA2 LTA4H FSCN1 VPS4B LNPK NNT ARL6 NIPSNAP1 RRBP1 CRYM OCIAD1 UQCRB CFH AK1 HMGCL RAB4B LAMTOR5 ABRACL WLS SNX1 VWA3B AHCY EEF1A2 CDC42BPB CMAS CASP3 IQGAP1 COPG1 NUP107 COX6C ERH HCCS CNTNAP1 KYAT3 PA2G4 PON2 PXN EFHD2 GFUS HSPA5 NID2 HBA1 VWA1 VAT1 TMEM65 FAU GNAI1 SYNGR1 ST13 RRAGA RAB11B DDB1 PRDX4 PPME1 DYNLL2 RBMXL1 YWHAZ CADM2 RPS11 YBX3 STOM NDUFB5 MYH9 TUFM PHB2 WARS1 USP39 EPS15L1 CORO7 PDLIM5 EPRS1 S100A9 LRPPRC RPS13 OPA1 ZC3H4 SCYL2 APOA2 CAPN2 RIC8A ELAVL1 DDX39A CCT7 RIDA ATP5PF MYADM SRPRA SEPTIN3 FAM186B IARS2 HIBADH SRSF1 SLC44A2 RAB8B NDUFA8 TTC7B CTBP2 DDX5 PAPSS1 VPS53 PSMA5 GNG7 ANK1 EIF2S1 PRDX6 PCCA NCSTN CARM1 SF3A1 MATR3 SUCLA2 CIRBP IPO5 ALDH3A2 CAPZB DLG1 HNRNPH3 SSB CISD2 COL4A1 PRDX5 BZW1 OSBP CUL3 GCN1 PML SF3B6 PF4 SQOR NDUFS6 GSR HDGF ORM2 AHCYL1 ATP2B4 HIP1R SNRPB MSH6 ACADVL COPS7A HSDL2 CTNNA1 UBA6 AKR7A2 DTNA CADM3 NUMA1 HEBP2 A2M RAB10 NAPG PSMD10 MBOAT7 FBXO2 IPO9 SNU13 PGM1 TIA1 UQCC1 MCTS1 B2M GPS1 GYG1 PSMC6 ATG4B PTPN12 NEBL CDC50A TMEM106B FGB CUL1 FKBP4 FBP1 PPP3CA PURA HTT YES1 PRDX1 FTH1 AMPD3 PAK2 SPAG9 ERO1A RPL18A BBS1 HSPD1 BTF3 GRB2 MINK1 SERPINB6 TGM2 DCTN4 PSMD9 USP5 SCD5 EMC3 CHL1 SNX27 ACSS3 TALDO1 NUDT21 PFDN6 H2AZ2 TMED1 PGLS ARHGDIB CNIH1 CNRIP1 UBA2 CHMP2A THTPA VDAC2 TIMM50 KRAS NUTF2 RPL31 GJA1 CRYZ HINT3 RTRAF GSTO1 C5 AGPAT5 PPP2R1A PREPL NDUFS1 GAMT TMEM126A DDX17 RPA3 SSR4 LMNB2 FCSK NOVA1 EIF2AK2 TAX1BP3 OPTN LRRC4B TMED5 FARSB RPL10A IMPDH2 ETHE1 OLA1 FAHD1 BKGD ARMH3 ASRGL1 ITIH1 DNM2 DGLUCY FAHD2A PSIP1 CADM1 CORO1B FRYL HDAC6 SLC25A4 SNRPD3 SLC25A24 PDHB CTSZ SLC25A20 RAB6B TMED9 PEA15 PDHA1 SLC33A1 ACSL6 MGLL BID LAMA4 HNRNPC UROD FUNDC2 HM13 TOR1AIP1 NDUFS3 CFHR2 BTN3A3 NCAM2 RPL35A APEX1 MAPK8IP3 TST SEC24C RHOA PIP4K2C RBM39 DCUN1D1 UTRN DNAJB11 OAT ZYG11B ABCD3 TIMM13 CD99 SLC27A3 CRK HCLS1 EIF2S2 INTS3 VIM GOLPH3 ARHGAP1 BCLAF1 SCRN3 CPPED1 RPL7A COX5A CYB5B ATP1A3

Column: vdaa039_suppl_supplementary_tables.xlsx-Supplemental_Table_8-Supplemental_Table_8_Protein_level_variances_multi-sample_dataset
Caption: Unnormalized peptide level data for the discovery and multisample datasets are included as **Supplementary Tables S1 and S2**  Click here for additional data file
Genes (2226): WDFY1 CSNK2B PSMD1 GOLGA2 MCM4 SYNM PDAP1 MTSS2 RTN3 AFDN FBXO2 CLPTM1 GNAQ RPL30 OXSR1 PYGL SUGT1 MMRN2 YKT6 NEK9 CSRP2 HAPLN1 TBCA LUC7L3 KTN1 PODXL PRMT1 GNAZ ATP6V1G2 JAM3 CYBB MINK1 ERGIC1 CFL1 TOMM22 BSG HP CHMP2A RNPEP RANGAP1 LRPAP1 PTGDS PSAT1 FN3K EIF2B4 MCM2 ORM1 SARNP S100A16 PTMS ARF3 HLA-A CRIP2 VTA1 SLC39A14 SNX3 ARPC1B ACP2 CDC37 MAP1A RTN4 MPO TSNAX HDGF LGALS3 TRIM2 SRSF2 SLC1A4 CD99 ADAM23 ARFGAP2 PPIB PTPN12 CHD4 OPALIN ITGB1 RAP1GDS1 MRC2 MLEC RPL12 USP14 L3HYPDH TUFM CAV1 AHNAK CLINT1 ITIH2 PRXL2A GRB2 SRR SYAP1 ZFR NCAM1 RPL5 LMNA API5 PRMT5 MAP1S HNRNPK MPP2 SLC2A3 YWHAZ METAP1 USP5 DLG1 ENSA ATP6V1F DNPEP PC SNRPD3 YWHAE HAPLN2 RMDN3 DPM1 AIMP2 RPL36 ACOT13 SELENOH HNRNPH3 DBT GSDME EIF3I WASHC2C CALD1 PTX3 PURB LTF SCRN1 ATP6V1D PGM2L1 ECI1 CARS1 NUCB1 CHL1 DYNC1I1 DHX15 MT2A GATM MESD TSC22D4 TBL2 ATP6V1C1 GATD3 GRHPR DMD HMGA1 CPT2 ATL3 EIF1AX SF3A1 CTSG CYCS WNK1 DRG1 AK4 PGLYRP2 SMC3 HSPE1 NUDC CAST DPY30 NCBP1 ALDH4A1 NENF PRDX5 AGL ROCK2 MYO1D PSME2 HEXB TBCB HNRNPF TOMM40 SLC4A4 PSMA4 PCSK1N TAPBP FNTA AK1 STAT1 CPPED1 GLO1 DYNC1H1 FIS1 SHMT2 RPS24 WASL RAD23B PTK2B GAS7 RAB3GAP2 HDGFL3 AKR1B1 EXOC1 ARF6 GGCT HK1 AASS PSMD4 TPM1 IQSEC1 PTPA MAP6D1 PSMB1 SLC6A1 RBM39 PRDX3 USP8 TGFBI PEBP1 F9 PPP3R1 TARDBP PSMC6 SUCLG2 ATP5MF PAFAH1B1 CYC1 HIP1 NCS1 SF3B6 HMOX2 RUVBL2 GNPDA1 AQP1 FARP1 MANF MCCC1 UFM1 AAK1 SF3A3 NECAP1 C1QBP HLA-DRB1 PSMA1 ADPRS STIP1 SRP68 HSPD1 VPS37B ARL8B XPNPEP1 BZW1 EML4 NANS SRRM2 SRCIN1 ITIH1 SRRM1 SNRPD1 RPL15 THBS1 VASP PPP2R2A GOLM1 OMG RPL7 BCL2L13 BSN FHL1 LARS1 PGD ATP5MG PPP2R1A VCAN PHF24 EZR ERP29 NUDT5 ANXA4 PRTN3 PEF1 ATP5F1B RAB6B SPTA1 DTNA CHCHD3 VWA1 C4B CTTN RPL18A MTPN HNRNPM ARFGAP1 NIBAN1 RNF114 COPG2 RCN2 AGPAT5 USP47 CCAR1 CSDE1 CNDP2 NAE1 ANK1 KIF2A AGPAT1 L1CAM NADK2 PSMA7 SF3B5 TMOD3 ITPR2 NAGK APOA4 LPCAT1 RPL3 HADHA COPA HNRNPA0 STX12 ZPR1 CACYBP COPS6 NDRG3 DNAJA1 CORO1A ATAD3A RBM3 SRI STX1B CKMT1A BDH2 ACAT2 MAP2K2 EFHD2 DCTN4 PSD3 RPL28 KPNB1 SIRT5 PREP ELANE COMT APBB1IP LAMC1 SLC44A1 ALDH6A1 GSTP1 POR MYH9 TARS1 DPYSL2 PRDX6 VTN PFDN4 ARPC1A GUK1 AP2A1 ACSF2 CBX1 MYO1B TINAGL1 GNG2 GLRX TRIM25 DSTN TNR SRP14 APRT PRCP UGDH MT-CO2 RPA1 TTLL12 CTBP1 GLUL PGM1 BGN GRIA2 RRBP1 CTNND2 EPHX1 FTL SRGAP3 MBP PPT1 UBE2N NUP62 ACSL1 CSPG4 PLS3 PRKAR2A PSMB4 TLN2 FBLN1 RHOG GC DDT NDUFV2 GNG12 FGG SKIC8 ETFB STOM RUVBL1 RPL8 SUMO2 ACTL6A STX1A VPS26A HBA1 TST GSTZ1 LMNB1 HACL2 S100A13 SH3GLB2 LYZ NAP1L4 GPD2 CDC42EP4 PCMT1 EXOC6B ATP5PF DNM1 COL18A1 EIF2S1 ATIC UBR4 SNTA1 SFXN1 SUB1 BAG6 NOMO2 NSF PRDX1 AGPAT3 TMED7 PYM1 HMGB3 MNDA ELAVL3 CNTN1 MYO18A RPS27 SNX4 RPS16 RNH1 XPO7 NID2 TMED2 LAP3 GCLM JAGN1 NPEPPS SH3BGRL3 PSMA2 SNX12 ILK LAMA2 IPO5 MSN NQO1 MGST1 EIF3C IDH3B IARS1 ETFA RNASE1 SMU1 ATP6V1E1 KRAS SLC25A22 GRPEL1 NUDCD2 TNS1 PITPNB FKBP15 PAICS COX5B CCT4 TBC1D10B TWF2 WDR1 EPS15L1 FGA RPL14 PALM2AKAP2 ELOVL1 COPS4 DNAJC6 CAMK2B AEBP1 RCN1 SYNCRIP EEF1A1 SPECC1 MAPRE3 CYRIB LEMD2 AMER2 CST3 AMBP RUFY3 RBMX PEA15 NTM TFG NIPSNAP2 BAX ABAT APOO NDUFA9 KHSRP EMILIN1 PML NUP210 RPL27A LSM2 RAD23A DBN1 PSMA3 SRPK2 PDLIM5 FAM162A CHMP5 TF NDUFB4 SSBP1 GBP1 ANXA7 DYNLL1 SNRPD2 FDPS GNAI2 DUT CAPNS1 SYNGR1 GAA RPS15A SSRP1 PGM2 CLIC4 PLEKHB1 NEGR1 RPS15 POLR2I PSMD13 PSMC5 RPL18 PRKCSH ALDOC PAFAH1B3 CD5L YWHAB CBX3 NONO GSS VWF RPSA CHGA COA6 DPP6 SIRT2 IFIT3 RPS3 CDC42 ARHGEF7 IDH3A RPL23A UBQLN1 VAT1 PACS2 RRAGC PITHD1 UBXN1 PARP1 RPLP2 ENPP6 GALK1 CKB DGLUCY MRI1 PDHB LY6H SNU13 MAPRE2 PSMB7 DDX6 HDAC1 HMGN1 SEC23A PLEK MATR3 ASRGL1 MRPL12 NIPSNAP1 RPS19 AKR1A1 RPS28 GDI1 TBC1D24 VPS35 GORASP2 VPS29 CS MAVS KCNAB2 APMAP FERMT2 EEF2 SYN3 BTF3L4 METAP2 RPL37A GOLIM4 RIGI GATAD2B SERPINF2 SF3B2 TCEAL3 ESD PPA2 PHLDB1 LAMA5 CLTA PHYHIPL LAMA4 TMEM205 HNRNPH1 SCCPDH RPL13 NDUFA2 U2AF2 EIF3E SMS PSMD2 ITPA HCFC1 DAD1 PSMC2 ANXA2 APOB C4BPA TPP1 EPB41L1 RSL1D1 DDAH1 IMPA1 TAOK1 CNPY3 ASMTL S100A11 FABP3 AHCY CTNNB1 RAB10 SNRPF ASS1 UQCRQ RPH3A DDRGK1 SORD C1QB KHDRBS1 MAPK10 PTN INF2 MTCL3 FUNDC2 UBAP2L NDUFA6 RCC1 KCTD12 ZRANB2 CPNE3 PMP2 UBE2I MOG ECH1 COPS8 HNRNPAB CAPN1 RPL29 IL1RAP COX7A2L HINT1 ANP32E SYMPK HMGN5 HNRNPA1 CAPZA2 H2AC21 HIBCH ADAM10 ARPC5L IFI16 PSMD12 LSM8 PSPH CADM4 STXBP1 DIABLO PA2G4 GIT1 ITGAM ABHD10 ETHE1 PFKM DCTN3 DPP3 AHCYL1 COTL1 GCLC MAP6 ATP1B2 RAB31 PPAT RHEB EIPR1 ILF2 SRC RER1 PRKACA PLXNB1 EIF4E IDH3G PXN TXNL1 LLGL1 NNT RDX PPM1G KIF21A SCARB2 CDK5 HPCAL4 LAMTOR1 SPTBN1 XRCC6 APOH DDOST STAT3 ARHGEF2 SEC22B PLXNB2 DPYSL3 WASHC5 RDH11 NACA FAH ADIRF HGS MTCH1 LYPLA2 CRYL1 AKR7A2 YBX1 CORO2B DIP2B BIN1 ACO1 DCXR RAP2B MPST RPS27A SNCB SRP72 ETF1 APOE TTC1 SPTBN2 PLAA USO1 RPS18 RAP1GAP UBQLN2 TMX3 H1-0 TIMM50 ARF5 HSP90AA1 ZEB1 CAMK2D SRM SEC13 ILF3 RP2 STMN1 PSMA6 RFTN1 EIF5A RTRAF STRN3 GYS1 TMX1 MTDH NUTF2 DES SH3GL1 ARRB1 PF4 BRK1 ANK2 A2M GJA1 FSCN1 GPS1 GNS KIF5B FKBP8 NGFR PRPF31 ATP6V0A1 CTSZ GPI THOP1 ITGA6 DYNLRB1 RPL22 RBM26 SEC61B CAT TWF1 DENR CLASP2 IPO9 SBDS DCX DDX1 PSMD11 UCHL1 TRIO CD2BP2 AARS2 BLVRB NUP93 APPL2 GLB1 BPNT1 CNP ATP5F1C NNMT ACAT1 COX7A2 ENOPH1 GYG1 TOLLIP APOC2 PSMB10 CAD PSIP1 CPE LMAN2 PLP1 NEFL SOD2 SCAMP1 POSTN AK3 NAMPT CRK PLLP PRAF2 TRIM9 UBE2O ALDH2 ABHD14B CPLX2 TRIM47 CKAP5 AIF1 CLASP1 ASPH UQCRFS1 MAP4 ECHDC1 FLNA GPD1L JPT1 GDI2 GAP43 MBD3 RAB13 TIMP1 LGI3 SFPQ CHTOP RPL17 NCKAP1 DDX17 PLOD1 TXNDC5 TNPO1 FKBP1A BCAS1 RPL6 HARS1 UBE2V1 NAXE HNRNPR RPS2 ENAH ACAA2 NUMA1 HSPH1 GAB1 ALDH3A2 CCT2 VPS11 IPO7 LUM GDA H3-3A PHGDH NMT1 DARS1 OGFR AIMP1 S100A6 MIF GABARAPL2 ARCN1 CZIB PTBP1 EIF3H KPNA1 HNRNPL CFI MATN2 CREB1 CAMK2G SLC27A1 CD14 CYB5R3 PRPS1 SAR1B GOT1 OAT EXOC7 HSD17B11 SNAP29 ARL6IP5 COLGALT1 LASP1 FAM169A CORO1B PALD1 ZNF207 WARS1 HYOU1 ABLIM1 CAP1 SLIRP RPS14 ANXA11 ALAD PTGS1 ERMN HOPX TAGLN2 EHD1 SAFB CFH NDRG1 SNCA VDAC1 VBP1 DNAJA2 EIF2B3 PCOLCE ABCD3 PKM HIBADH ADH5 PRPF8 DLAT HSD17B12 RPL21 FGB HRG EIF4G2 TOMM70 VWA5A HSD17B10 PSMA5 CYB5B P3H1 TPPP STX7 BASP1 RACK1 DAG1 GRIPAP1 AZGP1 LUC7L2 H1-5 SLC25A1 CYFIP1 APEX1 ACTR3 ACAD8 GLIPR2 SYP ASAH1 TSLIG3B STAU1 CRAT HNRNPU PCNA PAK3 MACROH2A1 MAT2A RPS5 NCALD PITPNA PDIA3 MRAS HSPG2 PDCD6IP LRRC59 TOP2B PIN1 REEP5 HP1BP3 PDCD5 SOD1 FAM120C ACYP2 DBI ATP2B2 CCDC47 HM13 NDUFS1 RPS17 PTGES3 KIF1A NT5E KPNA3 FH FLNB VAMP3 SART3 PRPF19 ITGB2 TIMM8A PREX1 UBE2M APOA1 GART C1QC PDIA6 RPL10A TM9SF4 NUP50 MACROD1 PAXX MCTS1 G3BP1 FN1 TIMM9 DBNL RAB21 ARL6IP1 DPP7 CAPN2 CYB5R1 COPB2 BCAT1 H1-10 MAG AHSG NUBP1 LSS PLCL1 ACADVL RPS12 EIF4B CLIC1 MAPRE1 LZTFL1 PEX11B CD163 NPTN BROX NUCKS1 SGTA PGLS GLYR1 NDUFA7 GPX1 TXN GTF2I TUBA1A EIF2S3 PGRMC2 LRPPRC BCAP31 ACADM U2AF1 CCT3 SERPINA1 GFAP MAOB PTGFRN RTCB CLTC TSC22D1 CLCC1 PRKCE EIF3J CNN3 ADAM22 RPS9 SLC25A3 PAG1 SNRPA PADI2 EIF3G RPS7 GSR HDHD2 RPL19 DCLK1 ABR LRP1 EEF1G CPSF7 SH3PXD2B TFRC UGP2 HMOX1 WDR77 STEAP3 RCC2 UGGT1 MCCC2 HMGCL NDUFS8 ESYT1 SUMF2 ATP5F1A RAE1 PON2 SLC4A1 MYLK CISD1 CTNNA2 GFUS HSPA4L EPS15 STK39 DPYSL4 SRRT MAP1B FERMT3 HBG1 LIN7C SLC2A1 MVP CDC50A PPME1 SERPINB6 PACSIN1 DLD SV2A VARS1 MDH1 PIP4K2A RPN2 NDUFB1 ITGB3 ADD3 EFHD1 PGM3 OGDH PSMD7 GNAS TMED4 ECI2 EIF2AK2 HNMT EXOC4 ADGRG1 OSBP APOL2 CPVL NID1 HSPA1A EPB41 TAGLN TRAP1 LSP1 PSMD9 RBM4 PDXP CTNNA1 TCOF1 NHERF1 ATP6V1B2 EHD4 DHCR7 SART1 RPS23 PLEC CANX AGK NRCAM LZIC FARSB VCP LDHB DNM1L S100A8 APCS NUP155 JAM2 PFN2 TUBB SPAG9 SORT1 CFHR1 PSMD6 UBE2K EIF1 ITGB8 LTA4H CEP170 LSAMP TUBB1 SF3B1 LCP1 PGRMC1 ADRM1 ALDH7A1 GET3 F3 MAPK8IP3 CMAS CD82 NARS1 CHORDC1 CPNE1 SLC1A3 HNRNPA3 CNOT12 EIF6 CA1 ANXA6 COL28A1 RAC1 VSNL1 UQCRC2 PLAAT3 ALB CRYM TBC1D15 SERPINB1 FKBP10 EIF4H INA PSMB6 NSFL1C RMDN1 MAP2K4 ZC3HAV1 IST1 SUCLA2 SCIN HSPA2 FLNC NFASC GCN1 ARPC4 DAZAP1 SET CERS1 SUPT16H CADM3 PEPD PPIL1 TJP2 PSMD3 NEFH TPPP3 EMC1 EPN2 YWHAH GSTM1 CNTNAP1 EFTUD2 BLMH ZYX UBA1 ITIH4 SNRPB2 SERPINF1 TAP2 CTSA NDUFAB1 GPM6A SUPT5H ERC1 CIRBP FABP5 SPCS3 DDX19A MARCKS RFTN2 SRSF1 GSPT1 GLG1 TCP1 C8B ATXN10 HNRNPUL1 H2AZ2 APP RPL31 CFL2 UBQLN4 CAPZA1 SLC25A6 DLGAP4 YWHAQ NDUFB11 HDLBP TIA1 AP2B1 QKI H1-4 NUCB2 SEC61A1 NASP DCTN2 IGFBP7 PIK3R1 SQSTM1 VAC14 CBX5 NAPG SCFD1 IKBIP COL6A2 PPP3CA SNAP25 PTMA PUF60 DCN NDUFS7 LAMP1 RBM14 PFKFB2 DPY19L1 ANXA5 PSAP COL4A1 TKFC MYL12A RPL10 SPCS2 UQCRC1 UBA2 RAB23 KPNA4 CD59 BLVRA CNTN2 MGST3 DEFA3 TRIM28 TLN1 CNBP CAND1 RPL24 OLIG2 DMXL2 ATG3 RRAS2 SRSF4 PCBP1 CHI3L1 PLCD1 ZHX3 SNAP23 COL1A2 UBA6 RAB18 CRYZ LRRFIP1 MECP2 NIBAN2 MAP7D1 CLU ITGA1 NDUFV1 ZNRD2 ATP5MK SYN1 MYEF2 PCYOX1 SNAP91 HEBP2 PRKRA APOD PLCG1 PLIN3 SURF4 COPG1 CUL4B ENDOD1 EPB42 CDH13 FN3KRP WLS MAP2K1 ACOT7 RRM1 SCP2 APPL1 GMPR2 APEH GLRX3 COX6B1 CAB39 RAB2A SFXN3 RAB11B PRRT2 SYNGR3 ANLN IMMT SMARCA5 VAPA PPP2R5E NOP56 BAG3 TSN DNM3 TIMM13 PSMD10 TMED9 EIF5 DST ARHGDIA HCLS1 CBR1 TPR ATP1B1 GPHN SIRPA CLTB PPIA LANCL1 ZNF428 TIMM44 PRPSAP2 ATP5IF1 AMPH PFN1 PFKL OCIAD1 FKBP4 TMOD2 UQCRB SNX5 RHOA CORO1C SRP9 SND1 ELAVL1 TCEA1 ADD2 MAP2 PPM1A FASN RPLP0 ALDOA HSPA12A EGFR GPD1 LPA SYNPO SDHA HNRNPA2B1 GCA HACD3 CDS2 KNG1 CASK PPP5C EPB41L3 MAOA TNC PIP4K2B JCHAIN CNN2 ALDH1L1 RECQL ABI2 PURA AFM RBM25 SPP1 EIF3A CTSD F2 CD9 PCDH9 GSN CALM1 PSME1 SNX27 FKBP2 SAMHD1 GLS COL6A3 SNX2 NDUFS2 SNRNP70 EEFSEC UCHL3 EPB41L2 CAMK2A HSBP1 PRPSAP1 NUDCD3 AP2M1 SORBS1 SEC63 SYNJ1 EMD CLIP2 UBA3 NAP1L1 LAMTOR5 MCAM TPM2 SEC31A CARHSP1 LRRC47 C8A GLOD4 FKBP5 MSI2 VCL ARHGAP1 TJP1 CADPS CRYAB RPL23 ME3 DNAJB1 UTRN RPS25 SMARCC2 DDX3X PBXIP1 RAB5A EPHX2 VDAC3 GMPS SH3GL2 AP2A2 CALU IRGQ EPRS1 PGAM1 IAH1 ATP5PD HDGFL2 H4C1 AGRN PSMC1 GIT2 HEPACAM CEND1 ARPP19 TMPO IGFBP5 SNRPC TPD52L2 APOA2 DNAJB11 PPA1 TECR LGALS1 AFG3L2 SDHB KARS1 C1S COX4I1 STRAP VPS26B HPRT1 PTPN11 HSPA4 DHRS4 SNRNP200 NUP153 TPI1 AK2 PDCD6 PGK1 SLC8A2 CD81 PPP1R14A NUP214 VGF RO60 BAIAP2 ADSS2 NUCLEOLIN DYNLT1 SNX1 PSPC1 ERLIN1 EPHB2 NCAM2 PRNP SUCLG1 DPYSL5 PRDX2 CSNK2A1 GNG3 EWSR1 OPCML STT3A GNL1 SEC16A SACM1L ATAT1 EFEMP1 NDUFA12 SNX6 COPE CHLSN RPS8 EIF4A1 ALDH16A1 WDR7 IDH1 PMVK RPL9 ADAR RPLP1 SSR1 RALA DHRS7 MXRA7 DNPH1 S100A4 SEC14L2 EIF4G1 RPS10 YLPM1 CSTF3 PTPRF SPARCL1 C7 TXNDC17 TPT1 HNRNPD EEF1D NRGN SAE1 RPS11 CCT5 NCDN PSMC4 DCUN1D1 DCLK2 GSTO1 KRT10 TKT GDAP1 TMEM165 PSMB5 NCAN FAM120A AKAP12 DDX46 NHP2 MYDGF CELF2 BPGM BANF1 KDSR CCT7 SNRNP40 RPS3A SEC11A SLC32A1 AHNAK2 TMT1A ACTR2 ADAM9 RPL27 LIMA1 PALLD PON1 ATP6V1H MACF1 ERO1A ACIN1 PCNP PRKCA GLUD1 AP3D1 USP39 ATP1A1 PSMD14 PRKAR1A NINJ2 HADHB FLOT1 LSM7 PACSIN2 ACSS1 DDX39B OXR1 HMGB2 CCT8 OTUB1 TPD52 PABPC1 CCDC86 PTPRZ1 SH3BGRL RALY REPS1 GGH TMOD1 DLST TBCD ITGA2B PHB1 MTCH2 FAHD1 PTGR1 GNG10 DYNC1LI2 LAMB2 ITGB4 ISOC2 LONP1 MAPK1 CRKL ACOX1 ATP5PB CLIP1 CUTA GCSH ATP2B4 NFIC RPS4X BCHE GAPDH SCG2 HADH SNRPA1 AGPS RSU1 SLC25A11 FECH APOC3 HNRNPC PFDN2 GSTK1 HSD17B8 COL3A1 DDB1 ACTN4 ACLY KLKB1 ACADSB PLCD3 ARPC2 TMT1B UFL1 ABCF1 AGFG1 SRSF7 CLDN11 ACTB ACSL3 NDUFA8 EIF5B PRELP CPT1A NEFM EDF1 PDHA1 PMPCB CP ACAD9 PSMB8 CSTB PHB2 NOP58 VAPB HBB LPP LHPP SRSF3 XRCC5 MX1 SPARC ACP1 HPX PARK7 COPB1 ICAM1 NAT10 PPP2R5D EIF3B MYL6 ABCE1 SIPA1L2 PPP1R7 TOM1 HNRNPUL2 SERPINH1 GNAO1 FABP7 ATRN RBM8A SF1 ERH DCTN1 RPL7A GSTM3 ENO1 ATP1B3 ANK3 PAIP1 PFAS SELENBP1 PDIA4 ELOB CTSB CAPN5 CALR RPRD1B MARK3 COPS2 C3 SERPINA3 THRAP3 CKAP4 COL6A1 ANKFY1 EIF3D IGSF8 CACNA2D1 H2AC18 C9 PLPBP ARPC3 TAF15 PRRC2C SERPINC1 TALDO1 FLOT2 FKBP3 RBP1 NDRG2 IDH2 FUS BCLAF1 CA2 STXBP3 ARL3 PRDX4 CDK5RAP3 ATP5F1D SRSF9 NDUFS3 PSMB9 RAN HMGB1 SPTB ALDH5A1 LGALS3BP ATP2B1 ITGA2 EEF1B2 GM2A PBDC1 SERBP1 PEX19 ARF4 CADM1 HNRNPDL ME2 SNW1 COPS3 GRN CHMP6 P4HA1 MFF SERPING1 NPM1 STAB1 CTSC F13A1 RPN1 RPL4 TSFM NIT2 SLC16A1 SYPL1 CMPK1 SEC24C KRT9 SCD5 RPS26 PNP EEA1 SCAMP3 CCT6A PPP1R12A CAPZB DNAJC5 NFIA HUWE1 TIGAR RPS21 HRNR HINT2 CDH2 HSD17B4 TXNRD2 ORM2 ATP6V1A FAM3C SLC25A12 PAFAH1B2 P4HB ERAP1 CAPG PHPT1 CDV3 RAB5B GLTP PLD3 PTPN23 MAT2B MYO5A RARS1 NDUFB9 USP9X CSE1L SNRPE NUDT21 NME2 PRODH IQGAP1 KBTBD11 ECHS1 CARM1 SF3A2 HTRA1 HSPA5 TP53BP1 ANP32A LGALS9 SSB AARS1 MTX2 ANP32B AIFM1 IMPDH2 RPL32 PRPF6 GSTM2 RANBP1 PSMD5 SSR4 HLA-DRA CHDH SAMM50 CARNS1 SDCBP PALM IFI30 FUBP3 RAB7A NDRG4 PLG GLRX5 GGT5 BUB3 RANBP3 MYADM ISG15 PLIN2 CAPRIN1 ADD1 S100B IVD CDC5L PICALM MPI KCNA2 SFXN5 ACTR1A LETM1 PDLIM1 GMPR WDR44 SLC3A2 MYO1C ATP2A2 PAK2 LIMS1 SF3B4 GPX4 RAP1A COL4A2 RHOB PSMC3 TMEM43 NUDT3 SLC1A2 PNPO PPP1CB DHX9 SON BCKDHA NAXD PFKP CYRIA ARPC5 SDSL STX4 HEBP1 ERP44 PRKAR2B MAGOHB PPP6R1 SKP1 PPP2CA RBBP4 DDX5 ATP13A1 CHMP4B GMPPB PFDN5 CAVIN2 CSRP1 ACOT9 VDAC2 MARCKSL1 THY1 G6PD ACAA1 BCAN TXNRD1 C1R ACO2 RNASE3 RANBP2 BBOX1 B2M ATL1 CTNND1 UBE2L3 DDAH2 PLCB1 NDUFB10 SQOR A1BG RBP4 RPL13A RPS20 ANXA1 TAP1 GNG7 C6 EIF3L CFB SLC12A2 DNAJC8 KLC1 FTH1 NPC2 YARS1 RTN1 FARSA TTR FBL GOT2 COXFA4 NAPA UPF1 SNCG CD44 CPQ PSMB3 SYN2 HSPA9 TPM4 DUSP3 CNPY2 ABI1 CORO7 NDUFS6 CLPP WDR37 CBR3 CCAR2 DNM2 TOR1AIP1 CRMP1 GAMT KGD4 ENO2 CC2D1A IGFBP2 CAP2 LMNB2 GBP2 DYNC1LI1 HSPA8 CSTF2 TRA2B NIPSNAP3A OPA1 ELMO2 DFFA DECR1 AASDHPPT COL1A1 FCGBP SF3B3 THYN1 FBN1 PCK2 PCYT2 TPRKB RAB5C GSK3A STOML2 TPP2 GNA13 NES PPM1B ATP6V0D1 ST13 CADM2 PYGB SLC25A20 SRSF10 MT3 SPTAN1 OXCT1 SEC23B SYT1 ELOC GNB1 CNRIP1 LAMB1 HSDL2 NDUFA10 LANCL2 AP1G1 EIF2S2 DYNC1I2 NAPB NDUFA5 YBX3 TAGLN3 PFDN6 DMTN ATP5PO ESYT2 ITGAV YWHAG OLA1 DEK PTPRC EIF4A3 TYMP RPS6 IRS2 PCCA BKGD ALCAM PDXK COPS5 SLC25A13 FMNL2 HSP90B1 PHF5A MDH2 MYOF PRKDC AQP4 HAGH PLOD2 ATP8A1 SERPIND1 RIDA RPL34 LMAN1 C5 TGM2 OSBPL11 ERLIN2 HSPB1 GMFB MTHFD1 ALDH9A1 EPN1 GANAB G3BP2 ATG7 XPO1 ARHGDIB ZNF512 S100A9 NOVA1 ALYREF IARS2 QDPR AGT RPL11 CHCHD2 USP10 BTF3 MMP9 COX5A FUBP1 MAPT
